Paper: PMC6176871 (part 6 of 6)
Gene lists read by software from the paper's tables and supplementary files (Rummagene). Names were converted to human gene symbols, whatever the organism studied; row order is not kept.

Column: mmc5.xlsx-MF-feature_symbol
Caption: is consistent with our preliminary data using the C1 Platform (Figures S1A and S1D; **Table S5**)  Table S5. Cluster Marker Genes in UC, C1 Data, Related to Figure 2
Genes (2318): AACS, AAK1, AAMDC, ABCA5, ABCA9, ABCB7, ABCB9, ABCC10, ABCD3, ABCF2, ABHD14B, ABHD2, ABI2, ABITRAM, ABL1, ACAA2, ACACB, ACAD9, ACADM, ACAP2, ACBD6, ACER3, ACO2, ACOT9, ACSS1, ACSS3, ACTA2, ACTG2, ACTN2, ACTN4, ACTR5, ACTR8, ACVR2B, ACYP1, ADA, ADAM32, ADAM33, ADAMTS1, ADCY3, ADCY5, ADD1, ADGRA3, ADGRD1, ADGRL1, ADGRL3, ADRM1, AEN, AFAP1L2, AFG3L2, AFTPH, AGBL3, AGFG1, AGK, AGL, AGO1, AGO2, AGO4, AGPAT1, AGPAT2, AGTPBP1, AIFM2, AIMP1, AK3, AK6, AK9, AKAP1, AKAP12, AKNA, AKTIP, ALDH1A1, ALDH1B1, ALDH1L2, ALDH6A1, ALDOA, ALKBH5, ALMS1, AMFR, AMOTL1, ANAPC11, ANAPC15, ANAPC16, ANGPT1, ANGPT2, ANKDD1A, ANKIB1, ANKMY2, ANKRD11, ANKRD13C, ANKRD13D, ANKRD17, ANKRD29, ANKRD39, ANKRD44, ANKRD55, ANP32A, ANP32B, ANP32E, ANPEP, ANTXR1, AOC3, AP1B1, AP4B1, APAF1, APBB2, APC, APCDD1, APEX2, APIP, APOBEC3F, APP, APRT, ARCN1, ARF1, ARFIP1, ARHGAP1, ARHGAP10, ARHGAP12, ARHGAP29, ARHGAP32, ARHGAP5, ARHGAP6, ARHGEF10L, ARHGEF12, ARHGEF17, ARHGEF2, ARHGEF38, ARHGEF6, ARHGEF7, ARHGEF9, ARID2, ARID4A, ARK2N, ARL1, ARL4A, ARL4D, ARL5A, ARL6IP5, ARMC10, ARMC6, ARMC8, ARMH4, ARPC2, ARPC4, ARPC5, ARPIN, ARPP19, ARRDC2, ARRDC4, ASAH1, ASAP2, ASAP3, ASB13, ASB7, ASB8, ASF1A, ASXL1, ATAD2B, ATF2, ATF6B, ATG101, ATG14, ATG2B, ATG5, ATL3, ATM, ATOSA, ATP11C, ATP1A1, ATP2B4, ATP5F1A, ATP5F1C, ATP5F1D, ATP5MC3, ATP5ME, ATP5PB, ATP5PD, ATP6AP2, ATP6V0D1, ATP6V1D, ATP6V1E2, ATP6V1F, ATP6V1G1, ATP8B1, ATP9B, ATPAF1, ATRX, ATXN1, ATXN2L, ATXN3, ATXN7L3, ATXN7L3B, AUTS2, AVL9, AZIN1, B2M, B3GALNT2, B3GAT2, B4GALT5, BAG2, BAG5, BAHCC1, BANP, BARD1, BATF3, BAX, BAZ1A, BAZ2A, BBIP1, BBOF1, BCAP29, BCAR3, BCAS2, BCAS3, BCL2, BCL2L11, BCL7C, BCL9, BCL9L, BCLAF3, BCS1L, BDKRB2, BFAR, BLCAP, BLMH, BLTP2, BMAL2, BMERB1, BMP2K, BMPR1A, BMPR2, BMS1, BNIP3, BNIP3L, BOK, BOLA3, BPGM, BRCA2, BRD3, BRD4, BROX, BTBD10, BTBD3, BTBD7, BTF3L4, BTG2, C11orf24, C11orf71, C12orf43, C12orf57, C14orf119, C1D, C1QTNF1, C1RL, C1orf122, C1orf174, C1orf198, C1orf216, C2orf69, C3orf70, C4A, C4B, C6orf62, C8orf88, CA5B, CAAP1, CABIN1, CACNA1C, CACNB2, CACUL1, CALCOCO2, CALD1, CALHM2, CALHM5, CALM2, CALU, CAMK2D, CAMK2N1, CAMLG, CAP2, CAPN2, CAPZA2, CARD19, CARD8, CARM1, CASD1, CASP2, CASP3, CASP8AP2, CAST, CAV2, CAVIN1, CAVIN2, CBFB, CBX1, CBX3, CBX5, CBX6, CBX7, CBY1, CCDC12, CCDC120, CCDC138, CCDC14, CCDC167, CCDC28A, CCDC28B, CCDC3, CCDC30, CCDC32, CCDC39, CCDC50, CCDC74A, CCDC77, CCDC82, CCDC90B, CCDC92, CCDC9B, CCL5, CCN1, CCN2, CCNDBP1, CCT6A, CCT8, CD151, CD200, CD276, CD40, CD47, CD58, CD59, CD63, CDC123, CDC25B, CDC5L, CDC73, CDH6, CDHR4, CDK2AP2, CDK6, CDKAL1, CDR2L, CDYL, CDYL2, CENPC, CENPU, CEP120, CEP162, CEP164, CEP170, CEP192, CEP290, CEP350, CEP57, CERS2, CERS6, CES1, CETN2, CETN3, CFAP36, CFAP44, CFL2, CHCHD2, CHCHD5, CHID1, CHST11, CHST3, CHURC1, CIAO2A, CIAPIN1, CIB2, CIBAR1, CIMAP1B, CKB, CLDN18, CLIC4, CLINT1, CLK3, CLK4, CLSTN1, CMC2, CMKLR1, CMSS1, CNEP1R1, CNIH1, CNN1, CNN2, CNOT6L, CNP, CNST, CNTLN, CNTNAP1, CNTRL, COA1, COBLL1, COG7, COL11A1, COL21A1, COL4A1, COL4A2, COL5A2, COL5A3, COMMD5, COMMD6, COPB2, COPS3, COPS4, COPS7A, COPS9, COQ7, COQ9, CORO1C, COX11, COX14, COX5B, COX6B1, COX6C, COX7A1, COX7B, COXFA4, COXFA4L2, CPED1, CPNE8, CPPED1, CPSF2, CPSF6, CREB1, CREBRF, CRIM1, CRMP1, CROT, CRTC3, CRY1, CSE1L, CSNK2A2, CSRNP1, CSRNP2, CSRNP3, CSRP1, CSTB, CSTF3, CTBP1, CTBS, CTC1, CTDSP1, CTDSPL2, CTNNA1, CTNNBL1, CUL1, CUL4A, CUL7, CUX1, CWF19L2, CXCL13, CYP20A1, CYP3A5, CYP7B1, CYRIB, CYSTM1, CYTH3, DACH1, DACT3, DAG1, DAP3, DBF4, DCAF10, DCAF5, DCAF7, DCHS2, DCLK2, DCP2, DDA1, DDR2, DDX18, DDX19A, DDX20, DDX24, DDX3Y, DDX41, DDX54, DDX59, DEAF1, DEGS1, DENND3, DENR, DERA, DESI2, DFFA, DGCR6L, DHDDS, DHPS, DHRS12, DHRS7, DHX16, DHX36, DHX9, DIO2, DIP2A, DIP2C, DIS3L, DLAT, DLD, DLST, DMD, DMTF1, DMXL1, DNAAF2, DNAAF9, DNAJA4, DNAJB14, DNAJC13, DNAJC15, DNAJC8, DNM1L, DNMT3A, DOCK1, DOCK11, DOCK6, DOCK7, DOCK9, DONSON, DPH6, DPP8, DPY30, DR1, DRAP1, DROSHA, DSEL, DST, DSTN, DTD1, DTNA, DTNBP1, DUSP11, DUSP19, DUSP23, DYNC1H1, DYNC1LI2, DYNLL1, DYNLT1, E2F4, EBAG9, EBF1, ECHS1, ECM2, ECPAS, EDC3, EDNRA, EEA1, EEIG1, EFHC1, EFNB2, EFTUD2, EGFL6, EGLN2, EHBP1, EHD2, EHD4, EIF2AK2, EIF2AK3, EIF2AK4, EIF2B1, EIF2B3, EIF2S2, EIF3CL, EIF3D, EIF3J, EIF3K, EIF3M, EIF4A1, EIF4E2, EIF4E3, EIF4G2, EIF4G3, EIF5A2, ELOF1, ELOVL1, ELOVL6, ELP6, EMC7, EMC8, ENO1, ENOPH1, EOGT, EPB41L1, EPG5, ERBB2, ERCC4, ERCC6L2, ERH, ERI1, ERLIN1, ERMP1, ERO1B, ERVK3-1, ESF1, ETFA, ETFB, ETNK1, EVL, EXOC3, EXOC4, EXOC5, EXOSC9, EXT2, EXTL3, EZH1, FAABTP, FABP4, FADS1, FAH, FAHD2A, FAM111A, FAM114A1, FAM120AOS, FAM131A, FAM135A, FAM13C, FAM168B, FAM20B, FAM217B, FAM241A, FAM3C, FAM76A, FAM91A1, FANCI, FAS, FASN, FASTKD1, FASTKD4, FAT1, FBH1, FBL, FBXL2, FBXL20, FBXL22, FBXL3, FBXL4, FBXL5, FBXO17, FBXO30, FBXO36, FBXO42, FBXO45, FBXO48, FBXO8, FBXO9, FBXW2, FCF1, FCHO2, FDPS, FDX1, FECH, FER, FERMT2, FERMT3, FEZ2, FGD4, FGF14, FGF2, FH, FHOD1, FITM2, FKBP15, FKBP3, FKTN, FLNC, FLRT2, FLYWCH2, FMNL3, FMO4, FN1, FN3KRP, FNDC3B, FOXF1, FOXF2, FOXN2, FOXN3, FOXO1, FOXP2, FOXP4, FOXRED1, FRMD3, FRMD8, FST, FUNDC2, FUOM, FUS, FZD1, FZD4, GABRE, GADD45A, GADD45GIP1, GAK, GAL3ST4, GALNT16, GAPDH, GAREM1, GARIN1A, GARNL3, GAS6, GATAD1, GATM, GBF1, GBP2, GBP4, GCC1, GCN1, GDI1, GDPD5, GDPGP1, GEN1, GGCT, GHITM, GIGYF2, GINM1, GJA4, GJC1, GLE1, GLIPR2, GLIS2, GLOD4, GLT8D1, GNA11, GNAO1, GNAQ, GNAS, GNB1, GNB4, GNB5, GNG12, GNPAT, GOLGA4, GOLGA7, GOLGB1, GOLM1, GOLM2, GON4L, GON7, GORASP2, GOSR1, GOSR2, GPAM, GPATCH1, GPATCH11, GPATCH8, GPHN, GPHRB, GPI, GPR107, GPR155, GPRC5A, GPS1, GPSM2, GRAMD2B, GRAMD4, GREM2, GRHPR, GRK4, GSPT1, GSTM5, GTF2A1, GTF2A2, GTF2B, GTF2E1, GTF2H2C, GTF2H5, GTF2I, GTF3C4, GTPBP2, GUCY1A1, GXYLT1, GYG1, H1-0, H2AJ, H4C12, HACD3, HACE1, HADH, HADHB, HAP1, HARS1, HAUS1, HAUS2, HDAC5, HDIP1, HEATR5B, HEBP1, HECA, HECTD1, HECTD2, HECTD3, HELLS, HEPH, HERC3, HES1, HEXIM1, HGS, HGSNAT, HHIP, HIGD1A, HIKESHI, HIP1, HLA-DPA1, HLCS, HLTF, HM13, HMBOX1, HMCES, HMGCS1, HMGN4, HNRNPA3, HNRNPF, HNRNPH2, HNRNPUL2, HOMER2, HOOK2, HOXB3, HPCAL1, HPF1, HS6ST1, HSD17B10, HSD17B12, HSD17B13, HSDL2, HSPA4L, HSPG2, HTATSF1, HTT, HUNK, HYCC1, HYCC2, IARS2, ICA1L, IDH1, IDI1, IER3IP1, IER5L, IFFO2, IFIT1, IFIT5, IFRD1, IFT172, IFT20, IFT25, IFT81, IGF1R, IK, IKBKB, IL4R, IL6, ILF2, ILF3, ILK, ILKAP, IMMT, INO80, INO80D, INPP4B, INPP5A, INSR, INTS12, INTS3, INTS7, INTU, INVS, IPO5, IQGAP1, IQSEC1, IRAG1, IRAK3, IRS1, IRS2, ISCU, ISG15, ISL1, IST1, ISYNA1, ITCH, ITGA2, ITGB1BP1, ITPA, ITPKB, ITPR1, ITPRIPL2, ITSN1, JAG1, JAGN1, JCHAIN, JKAMP, KALRN, KANK1, KANK2, KANSL2, KAT6A, KATNAL1, KAZN, KCNB1, KCNC4, KCNJ3, KCNMB1, KCTD15, KCTD20, KCTD9, KDM1A, KDM2B, KDM3B, KDM5A, KDM6A, KHDRBS1, KIAA0040, KIAA1143, KIAA1328, KIAA1586, KIF1B, KIF25, KIF27, KIF5A, KIF9, KLC1, KLF10, KLF13, KLF3, KLF7, KLHDC1, KLHDC8B, KLHL23, KLHL42, KLHL5, KMT2A, KMT5B, KNTC1, KPNA1, KRABD5, KRCC1, KRR1, KTN1, L3MBTL3, LAMC1, LAMC2, LAMTOR3, LANCL1, LAPTM4B, LARS2, LASP1, LATS1, LATS2, LBH, LCLAT1, LCOR, LDAF1, LDLRAD4, LDLRAP1, LEPR, LEPROT, LEPROTL1, LETMD1, LGALS3BP, LGALS8, LGALSL, LHFPL2, LHFPL6, LIAS, LIMS1, LIMS2, LIN54, LIX1L, LMOD1, LNPEP, LNX2, LONP2, LOXL2, LPCAT3, LPP, LRATD1, LRBA, LRCH2, LRCH3, LRP2BP, LRRC17, LRRC37A, LRRC37A2, LRRC40, LRRC47, LRRC69, LRRCC1, LRRK2, LRRTM2, LSM2, LSM3, LSM5, LTBP1, LTV1, LUC7L, LY6E, LY96, LYPLA1, LYSMD3, LYST, LZTFL1, MACF1, MACROD2, MAD2L1BP, MAEA, MAFG, MAGED2, MAGI1, MAGI2, MAGI3, MAGOH, MAK, MALRD1, MAMDC2, MAML1, MAN1B1, MANBAL, MAP1B, MAP3K1, MAP3K12, MAP3K13, MAP3K14, MAP3K7CL, MAP3K8, MAPK8, MAPK9, MAPRE1, MAPRE2, MARCHF2, MARCHF5, MARCHF6, MARF1, MARK1, MASP1, MAT2B, MAX, MBD1, MBD2, MBD5, MBIP, MBTPS1, MBTPS2, MCAM, MCEE, MCM4, MCOLN3, MCRS1, MDH1, MDM4, ME1, MED13, MED21, MED23, MED8, MED9, MEF2A, MEF2C, MEGF8, MEIS1, MEPCE, MESD, METAP2, METTL15, METTL3, MEX3D, MFAP1, MFAP5, MFF, MGA, MGLL, MGP, MGRN1, MGST3, MICAL1, MICAL3, MICOS13, MICU1, MICU2, MIDEAS, MIEF1, MIIP, MINDY1, MINDY2, MINDY4, MIS12, MKKS, MKLN1, MKNK1, MLEC, MLLT10, MLLT3, MLLT6, MLYCD, MMADHC, MMP11, MOB1A, MOB3B, MOB3C, MON2, MORC3, MOSPD1, MOSPD2, MPC1, MPC2, MPDU1, MPHOSPH10, MPLKIP, MPPE1, MPRIP, MPV17, MR1, MRFAP1, MRPL14, MRPL16, MRPL17, MRPL2, MRPL27, MRPL28, MRPL4, MRPL42, MRPL46, MRPL48, MRPL49, MRPL54, MRPS12, MRPS14, MRPS18B, MRPS21, MRPS23, MRPS27, MRPS31, MRPS5, MRPS6, MRPS9, MRRF, MRS2, MRTFB, MSC, MSI2, MSN, MSRB3, MT-ATP8, MT-CO2, MT1E, MTA2, MTAP, MTCH1, MTCL1, MTCL2, MTERF1, MTERF3, MTG1, MTMR10, MTMR4, MTMR6, MTMR9, MTR, MTRF1L, MTSS2, MTURN, MUL1, MXD1, MYH10, MYH11, MYL12A, MYL12B, MYL6, MYL6B, MYL9, MYLK, MYO19, MYO1D, MYO5A, MYO9A, MYOCD, MZT2A, NAA60, NAALAD2, NABP1, NABP2, NACC2, NAE1, NAIP, NAP1L4, NAPA, NARF, NARS1, NAT9, NAV2, NBEA, NBPF11, NBPF14, NBPF19, NBPF3, NCAM2, NCBP1, NCBP3, NCKAP1, NCKAP5, NCOA1, NCS1, NDFIP2, NDN, NDRG2, NDRG3, NDUFA1, NDUFA11, NDUFA13, NDUFA2, NDUFA5, NDUFA6, NDUFA9, NDUFAF2, NDUFAF3, NDUFAF6, NDUFB3, NDUFB4, NDUFB5, NDUFB7, NDUFB9, NDUFC2, NDUFS2, NDUFS3, NDUFS4, NECTIN1, NEDD4, NEIL2, NEK8, NEK9, NELFCD, NELL1, NEO1, NET1, NEURL1B, NEXN, NFASC, NFAT5, NFATC4, NFIC, NFKB1, NFKB2, NFRKB, NFXL1, NGLY1, NHLRC2, NHSL2, NIBAN1, NIFK, NIN, NIPAL2, NIPAL3, NIPSNAP3A, NKAP, NKIRAS2, NLK, NLRC3, NLRP1, NMD3, NMRK1, NOC3L, NOL10, NOL4L, NOP10, NOTCH3, NPIPB15, NPIPB4, NPLOC4, NPNT, NPTN, NR1D2, NR2C1, NR2C2, NR2F2, NRAS, NRBP2, NRDC, NRDE2, NRIP2, NRM, NRP1, NRP2, NRSN2, NRXN3, NSD1, NSD3, NSF, NSL1, NSMCE1, NSUN2, NT5DC1, NTF3, NTM, NTN4, NUAK2, NUDT21, NUDT22, NUDT5, NUFIP2, NUP160, NUP205, NUP35, NUP37, NUP43, NUP54, NUP62, NUP88, NUTF2, NVL, OAS3, OAT, OAZ2, OBI1, OGDH, OGFOD1, OGFRL1, OGG1, OPA3, ORC3, ORC5, OSBPL10, OSGIN2, OST4, OTUD3, P2RY14, P4HA1, P4HB, PABIR1, PABPC1L, PABPC4, PABPN1, PACS2, PAF1, PAG1, PAK2, PALM2AKAP2, PAN3, PANK3, PARL, PARN, PARP11, PATJ, PATZ1, PAWR, PBRM1, PBX3, PCDH9, PCDHGA10, PCDHGB6, PCIF1, PCM1, PCMTD2, PCNA, PCNT, PCSK5, PCSK7, PCTP, PDCD10, PDCD4, PDCL, PDE11A, PDE3A, PDE3B, PDE6D, PDE7B, PDE8A, PDGFA, PDGFRB, PDIA5, PDK1, PDLIM3, PDLIM5, PDLIM7, PDS5B, PDSS2, PEAR1, PEG3, PELI1, PELI2, PER2, PER3, PEX1, PEX11A, PEX26, PEX3, PFDN1, PFDN4, PFDN5, PFKFB2, PGAM1, PGAP1, PGM5, PGRMC2, PHAX, PHC3, PHF6, PHLDA3, PHLDB3, PHYH, PIAS1, PIAS2, PICALM, PIGC, PIGF, PIGM, PIGO, PIGS, PIGV, PIK3C2A, PIK3C3, PIKFYVE, PIN4, PIP4K2A, PIP5K1C, PJA1, PKD2, PKDCC, PKN2, PLBD1, PLCB3, PLCD1, PLCE1, PLCG1, PLEKHA1, PLEKHA2, PLEKHA3, PLEKHO1, PLN, PLSCR1, PMS2, PNISR, PNRC1, POFUT2, POLD3, POLE4, POLR1F, POLR2B, POLR2E, POLR2I, POLR3GL, POLR3H, POM121C, PON2, POP7, POPDC1, POT1, POU6F1, PPA2, PPARG, PPARGC1B, PPCS, PPFIA1, PPFIA2, PPIA, PPIB, PPIE, PPIH, PPIL1, PPP1CA, PPP1CB, PPP1R10, PPP1R12A, PPP1R12B, PPP1R12C, PPP1R3B, PPP2R3C, PPP2R5E, PPP3CB, PPP3CC, PPP3R1, PPP4R1, PPP4R3A, PRC1, PRDM1, PRDX1, PRDX2, PRIM1, PRKAA1, PRKAB2, PRKAG1, PRKCA, PRKCI, PRKG1, PRKRA, PRKRIP1, PRKX, PROM1, PRPF31, PRPF39, PRPF8, PRR14L, PRRT3, PRUNE1, PRXL2A, PSEN1, PSIP1, PSMA2, PSMA3, PSMA4, PSMB10, PSMB5, PSMC1, PSMC2, PSMD10, PSMD14, PSMD9, PSME1, PSME3IP1, PTBP3, PTER, PTGDR2, PTGIR, PTMA, PTPN1, PTPN12, PTPN13, PTPN21, PTPN3, PTPN4, PTPRA, PTPRG, PTPRN2, PTRHD1, PTTG1IP, PVR, PXK, PXYLP1, PYGL, QPRT, QRICH1, QRSL1, QTMAN, R3HDM1, R3HDM2, RAB10, RAB1A, RAB1B, RAB28, RAB2A, RAB31, RAB33B, RAB36, RAB3D, RAB3GAP2, RAB5B, RAB8B, RAB9A, RABEP1, RABGAP1, RABGGTB, RABL2B, RAC1, RAD17, RAD23A, RAD50, RALB, RALGAPA2, RALGPS2, RAN, RAP1B, RAP1GDS1, RAP2B, RAP2C, RAPGEF2, RAPGEF4, RARS2, RASA3, RASAL2, RASD1, RASSF2, RASSF3, RAVER2, RB1, RBBP4, RBBP7, RBBP8, RBL2, RBM25, RBM26, RBM27, RBM33, RBMS1, RBMS3, RBMX2, RC3H1, RCAN2, RCBTB2, RCN2, RDX, REEP5, REM1, RERG, RFC1, RFK, RFWD3, RGPD5, RGS14, RGS5, RHEB, RHOB, RHOC, RHOG, RHOJ, RHOQ, RIOK1, RIPOR1, RLIG1, RMND5B, RMP64, RNASEH2C, RNF114, RNF115, RNF13, RNF145, RNF146, RNF152, RNF168, RNF185, RNF19A, RNF20, RNF216, RNF4, RNF5, RNF6, RNF7, RNLS, RNPC3, ROCK1, ROCK2, RPA1, RPAIN, RPF2, RPL13A, RPL15, RPL18, RPL32, RPL36, RPL4, RPL5, RPN2, RPP30, RPRD2, RPS13, RPS16, RPS19BP1, RPS5, RPS6KA3, RPSA, RPUSD3, RRM2B, RRP8, RSAD1, RSBN1L, RSL1D1, RSRC1, RSU1, RTCA, RTL8A, RTL8B, RTRAF, RWDD2B, RWDD4, RXRB, RYK, RYR2, S100A6, S1PR3, SAAL1, SACM1L, SACS, SAE1, SAMD8, SAMD9, SAR1B, SATB2, SAV1, SAYSD1, SBNO1, SCAMP2, SCAPER, SCO1, SCOC, SCRN1, SCYL2, SDF2, SDHC, SEC11A, SEC23A, SEC24D, SEC31A, SEC31B, SELENOH, SELENOK, SELENOW, SEMA3B, SEMA3C, SEMA3D, SEMA5A, SEMA6A, SEMA6D, SENP6, SEPHS1, SEPTIN11, SEPTIN4, SEPTIN7, SEPTIN8, SERBP1, SERGEF, SERINC3, SERINC5, SESN3, SETBP1, SETD2, SETD3, SETMAR, SF1, SF3A1, SF3A3, SF3B1, SF3B4, SF3B6, SFI1, SFMBT1, SFT2D1, SFT2D2, SFXN3, SGCB, SGSM2, SH2B1, SH2B3, SH3BGRL, SH3PXD2B, SH3YL1, SHLD3, SHTN1, SIAH2, SIGMAR1, SIK2, SIN3A, SIPA1, SIPA1L2, SKA2, SKIC3, SLBP, SLC10A7, SLC12A4, SLC15A1, SLC15A4, SLC16A2, SLC16A4, SLC1A1, SLC1A2, SLC20A1, SLC20A2, SLC23A2, SLC25A11, SLC25A13, SLC25A16, SLC25A3, SLC25A32, SLC25A36, SLC25A5, SLC25A6, SLC2A13, SLC30A5, SLC33A1, SLC35A3, SLC35B4, SLC35D2, SLC35F5, SLC36A1, SLC39A10, SLC41A2, SLC43A3, SLC44A1, SLC48A1, SLC4A1AP, SLC50A1, SLC5A4, SLC5A6, SLC60A2, SLC66A3, SLC6A9, SLC71A1, SLCO1C1, SLCO3A1, SLIRP, SLIT3, SLK, SMAD4, SMAD5, SMAD9, SMAP1, SMARCA1, SMARCC1, SMARCC2, SMARCD3, SMARCE1, SMC3, SMDT1, SMIM10L1, SMIM19, SMIM26, SMN1, SMNDC1, SMO, SMTN, SMU1, SNAPC1, SNCAIP, SNRK, SNRNP27, SNRPB, SNRPB2, SNRPC, SNRPD1, SNRPD3, SNRPG, SNTB2, SNU13, SNX14, SNX18, SNX19, SNX2, SNX3, SNX6, SOAT1, SOCS2, SORBS1, SORBS3, SORCS2, SORT1, SOS2, SOSTDC1, SOX12, SOX13, SOX15, SOX4, SP3, SPAG16, SPARC, SPARCL1, SPAST, SPATA1, SPATA7, SPATS2, SPECC1, SPEN, SPG7, SPOP, SPOPL, SPRED1, SPRING1, SPRY1, SRBD1, SREK1, SRM, SRP68, SRPK1, SRPK2, SRPRA, SRRM1, SRSF6, SRSF7, SS18L2, SSBP1, SSBP4, SSH2, SSNA1, SSPN, SSR3, SSRP1, ST3GAL2, ST3GAL4, ST7L, STAG2, STAMBPL1, STARD4, STARD7, STEAP4, STIL, STK10, STK24, STK35, STK4, STN1, STPG1, STX16, STX2, STXBP1, STYX, STYXL1, SULT1C4, SUN1, SUPT20H, SUPT6H, SUPV3L1, SURF1, SURF6, SVIL, SWSAP1, SYNCRIP, SYNDIG1, SYNE1, SYNE2, SYNE3, SYNJ2BP, SYNPO2, SYPL1, SYT11, SYT15, SYTL2, SYTL4, SYVN1, TAB2, TACC1, TADA3, TAF12, TAF7, TAGLN, TANC1, TAPT1, TARS1, TASOR, TASP1, TBC1D1, TBC1D20, TBC1D23, TBC1D24, TBC1D31, TBC1D9B, TBCA, TBCC, TBCEL, TBL1XR1, TBP, TBX19, TBXA2R, TCEAL3, TCEAL4, TCF12, TCIRG1, TCTA, TDG, TDP2, TDRP, TEAD1, TEAD3, TENT4A, TENT4B, TENT5C, TERF1, TES, TET1, TET2, TEX14, TEX261, TFB2M, TFDP1, TFDP2, TFPI, TGDS, TGFB1I1, TGFB2, TGFBR1, TGFBR3, TGIF1, TGM2, TGOLN2, THAP5, THOC1, THRA, THRB, THSD4, THYN1, TIAM2, TIMM17A, TIMM17B, TIMM22, TIMM44, TIMP1, TIMP2, TIPE3, TIPRL, TJAP1, TKFC, TKT, TLE1, TLN1, TLR5, TM6SF1, TMA16, TMED4, TMED8, TMEM100, TMEM106C, TMEM120A, TMEM126A, TMEM127, TMEM135, TMEM167A, TMEM185A, TMEM209, TMEM216, TMEM222, TMEM237, TMEM259, TMEM260, TMEM263, TMEM267, TMEM273, TMEM33, TMEM50A, TMEM50B, TMEM64, TMEM69, TMLHE, TMSB10, TMSB4X, TMTC2, TMTC3, TMTC4, TMUB2, TMX2, TNFAIP8, TNFRSF21, TNIK, TNPO1, TNS1, TOB2, TOP6BL, TOPBP1, TOR1AIP1, TOR1AIP2, TP53BP1, TP53BP2, TP53INP1, TP53INP2, TPCN1, TPH1, TPM1, TPM2, TPST2, TRA2B, TRAF5, TRAK1, TRAM2, TRAPPC1, TRAPPC11, TRAPPC12, TRAPPC3, TRAPPC6A, TRAPPC6B, TRAPPC8, TRERF1, TRIAP1, TRIB2, TRIM13, TRIM2, TRIM24, TRIM35, TRIM5, TRIM73, TRIO, TRIP10, TRIP11, TRMT112, TRMT13, TRMT61A, TRMU, TRO, TRPC1, TRPC6, TRPV2, TRUB1, TSC22D1, TSEN2, TSHZ3, TSLIG1, TSLIG3A, TSN, TSPAN31, TSPAN5, TSPYL5, TTC14, TTC32, TTC33, TTC38, TTC39B, TTF1, TTLL7, TTN, TTPAL, TUBA1A, TUBA1B, TUBA1C, TUBB6, TUBGCP5, TUBGCP6, TUSC1, TWF1, TWF2, TWSG1, TXN, TXN2, TXNDC16, TXNIP, TXNRD1, TZMP1, UACA, UBA6, UBAC1, UBE2B, UBE2D4, UBE2J1, UBE2V2, UBE2W, UBE3C, UBE4A, UBIAD1, UBL5, UBL7, UBN2, UBQLN4, UBR2, UBR4, UBR5, UBTD2, UCK1, UCK2, UFL1, UFM1, UGDH, UGGT1, UGGT2, UGP2, UHMK1, UHRF1, ULK1, UNC50, UNC5C, UPF3A, UQCR11, UQCRFS1, URM1, UROD, USB1, USF3, USO1, USP1, USP16, USP2, USP25, USP27X, USP28, USP34, USP4, USP48, USP49, USP51, USP54, USP6NL, USP9X, UTP11, UTP3, UTP6, UTRN, VAT1L, VCL, VDAC1, VDAC2, VDAC3, VHL, VLDLR, VNN2, VPS16, VPS25, VPS26A, VPS26C, VPS28, VPS29, VPS35L, VPS36, VPS37A, VPS41, VPS4B, VPS53, VPS54, VPS8, VRK2, VRK3, VSIG10L, VSIR, VTA1, VTI1A, VWA5A, VWA8, WASF3, WASHC3, WASHC4, WBP1L, WDFY3, WDR1, WDR11, WDR36, WDR45B, WDR48, WDR54, WDR55, WDR59, WDR7, WDR76, WDR82, WFS1, WHR1, WLS, WNK1, WRN, WSB2, WWC2, WWC3, WWP1, WWTR1, XAB2, XBP1, XIAP, XPO1, XPO6, XRCC1, XRCC5, YAP1, YOD1, YTHDC1, YWHAB, YWHAG, YWHAQ, ZBTB10, ZBTB18, ZBTB25, ZBTB37, ZBTB38, ZBTB47, ZBTB49, ZBTB7A, ZBTB8A, ZCCHC17, ZCCHC7, ZDHHC16, ZDHHC17, ZDHHC2, ZDHHC6, ZEB2, ZFAND1, ZFHX3, ZFTA, ZFYVE1, ZFYVE19, ZFYVE21, ZMAT3, ZMIZ1, ZMPSTE24, ZNF101, ZNF107, ZNF12, ZNF138, ZNF141, ZNF148, ZNF155, ZNF160, ZNF208, ZNF236, ZNF248, ZNF264, ZNF267, ZNF277, ZNF281, ZNF292, ZNF317, ZNF32, ZNF322, ZNF34, ZNF346, ZNF426, ZNF433, ZNF440, ZNF445, ZNF486, ZNF500, ZNF501, ZNF506, ZNF528, ZNF536, ZNF546, ZNF565, ZNF566, ZNF585A, ZNF605, ZNF609, ZNF621, ZNF641, ZNF664, ZNF675, ZNF706, ZNF71, ZNF711, ZNF75D, ZNF761, ZNF778, ZNF827, ZNF835, ZNF836, ZNF90, ZNFX1, ZNRF1, ZRANB1, ZRSR2, ZSCAN26, ZSCAN30, ZSCAN9, ZSWIM7, ZZEF1
